Gene lists read by software from the paper's tables and supplementary files (Rummagene). Names were converted to human gene symbols, whatever the organism studied; row order is not kept.

Genes (7): VIPR1 MITF CREB1 TYRP1 GAPDH DCT DPP4
Column: ijms-26-12049.nxml-Table_1-Gene

Paper: PMC12732895
